Paper: PMC11895284
Gene lists read by software from the paper's tables and supplementary files (Rummagene). Names were converted to human gene symbols, whatever the organism studied; row order is not kept.

Column: 13059_2025_3495_MOESM1_ESM.docx-4-Unnamed_0
Genes (353): ITM2A, SLC2A3, SIK3, RPS23, FKBP5, RPL32, DRAP1, HINT1, CCL4, IRF2BP2, FOS, RPL19, NFE2L3, SPOCK2, ABCC1, MBP, CD52, TRAF1, PRDX2, RPL13A, IL2RG, NKG7, ANP32B, TMBIM6, METRNL, MZT2A, RPS18, RPL23, ANKRD12, KLHL5, AP3M2, ID2, RPS9, AOAH, RAC2, MT-ND3, CTSL, BTF3, GPCPD1, EEF2, UXS1, PRELID1, TAF4B, IRS2, PPDPF, MT-ATP6, YWHAB, LTB, TMSB4X, TNIK, TMA7, SESN3, ARPC1B, BRK1, CTLA4, RPS8, IL32, PAG1, AHR, EID1, RCAN3, SLCO3A1, SELENOW, ANK3, FOSB, SEPTIN6, PPP1R15A, MTMR6, SNX9, CIB1, CORO1B, RPL10, RPL22, CD28, CYTIP, METTL8, RACK1, TRAPPC1, CD5, LDHB, S1PR1, CAPG, LGALS8, CNST, RPL18, S100A4, AQP3, MT-ND1, ZNF706, H3C4, MT-ND2, VAMP8, JAZF1, SRP9, SARAF, NACA, RPL31, TNFAIP8, HNRNPA1, ELAPOR2, TANK, SLC35F1, EMP3, MAL, EEF1A1, RPS4X, RPS29, FYB1, RNASET2, EML4, MORC3, H2AC20, PKIA, PFKFB3, ARID5B, FXYD5, ERO1A, EIF3G, RPL27, GNAQ, RPL21, ACTB, TAB2, RPS3A, FAM89B, UBA52, CD2, TLE5, SPTBN1, TLK1, CDKN1B, NR3C1, OGDH, MYL12A, PPP1CB, TSPO, APRT, RPL7, PASK, EVI2A, CTSW, TBC1D4, TBL1X, SUMO2, BATF, LRIG1, SLC25A6, CYLD, MT-CYB, GPSM3, ARHGAP10, DNPH1, RPL36, MYL6, SLC7A5, RPLP2, GIMAP7, RPLP1, RPS19, BORCS5, CD48, TNFSF8, CD37, ZNF331, TMEM219, COMMD6, CSGALNACT1, GPX4, RPL37, SELENOH, CD4, PARP8, RPL27A, ABTB3, TSC22D3, EIF3K, MT-ND5, GPR183, ZSWIM4, HIF1A, CBLB, ZNRF1, ITPKB, GPRIN3, RPL37A, GMFG, RORA, CCR4, ICOS, TNFRSF18, HMGN1, BIRC3, H1-3, MGAT4A, PLCL1, ADAM12, RPL36A, NDUFV2, H3-3A, SERINC5, GZMK, NOP53, EIF3E, ADAM19, RHOH, FRMD4A, SOCS3, MAP3K4, FAM107B, LIMS1, IFITM2, RPL13, TMEM123, RPS2, ZC3H12D, LAMTOR4, ATRAID, TPM4, RPS26, LAT, PHLDB3, SH3BGRL3, ITGB1, CTSB, H1-2, RPSA, TPT1, MT-CO3, BAZ1A, TNFRSF4, ETV6, SAMD12, TNFSF13B, ARPC3, RPL3, ARHGAP26, FURIN, HIVEP1, ARL6IP4, MAST4, CLEC2D, ICAM2, BTG2, RPL4, NAB1, MT-CO1, RPS11, CLIC1, IL4I1, TRAF3, MT-CO2, JUNB, KRAS, PELI1, TTC39C, KDSR, CD3D, AGPAT5, OCIAD2, TMEM243, RPL8, MYL12B, FMN1, EEF1B2, CCR6, LEF1, TIAM1, FAAH2, RALGAPA1, ARL4C, ZBTB24, CD69, ISCU, NDUFS5, CCL5, PCBP3, CMSS1, ZEB2, CYTH1, INPP4B, TSHZ2, ABRACL, NSMCE3, LDLRAD4, MT-ND4, SERF2, RHOG, PFN1, RPS16, KLF2, COTL1, AUTS2, TOMM7, STING1, KRT10, CCM2, PRKCA, SH3TC1, CST7, RPL29, ATP6V1F, MAF, ACTG1, SLAMF1, GZMA, TOMM20, ARID5A, PGAP1, SELL, EIF3F, CRTC3, PPA1, RPL7A, NDFIP1, H1-4, CDKN1A, RGS10, PTPN13, UBE2D2, CCR7, TMEM156, ESYT2, TNFRSF25, RPL5, RPS20, RPL30, PLCB1, EEF1D, S100A11, STAT3, USP3, NFATC1, ATP5MC2, DUSP16, P2RY10, CMTM8, MFHAS1, MAP3K1, RUNX1, RPS6, RPL15, JAK3, TMEM14B, STAM, FTH1, GIMAP4, RPL38, TET2, YPEL3, RPL11, CD8A, TSTD1, RPL9

Column: 13059_2025_3495_MOESM1_ESM.docx-5-Unnamed_0
Genes (38): S100A4, ZNF331, KLRD1, ACTG1, LYN, CHST12, HCST, NKG7, TYROBP, BICDL1, FGFBP2, HOPX, KLRF1, GZMK, GZMB, LINGO2, MLLT3, NCALD, MYL12A, ACTB, SYNGR1, SH3BGRL3, ARPC2, CD44, TMSB10, EFHD2, LGALS1, KLRB1, GZMH, GNLY, AGPAT4, PFN1, TMSB4X, ITGB1, PRF1, CD63, FCGR3A, RGCC

Column: 13059_2025_3495_MOESM1_ESM.docx-6-Unnamed_0
Genes (91): KLHL29, EGR1, CXCL2, LSAMP, PMAIP1, INTS6, KLF2, PPP1R15A, EGR2, SHROOM3, B3GNT5, TCF7L2, EIF4E, FABP4, DNAJA1, SERTAD1, MCEMP1, HSPA1A, MMP19, CLIC4, ATF3, ZSWIM6, LRRC23, RND3, ATP2B1, TSC22D2, SGMS2, JUN, SVIL, SEMA4A, TCOF1, DUSP2, OTUD1, CXCL3, MCF2L2, EREG, KLF4, ATP10A, BTG2, HSPH1, NFKBIZ, FOSB, KCNE1, DUSP1, UAP1, TEX14, TREM1, IL1RN, UBB, TUBB4B, INHBA, ANKRD28, SIK2, HBEGF, ADIPOR2, H3-3B, FOS, MACC1, PPP1R10, TNFRSF10B, IL1A, RGCC, HSPA1B, PHLDA1, CXCL8, CDKN1A, IGFBP2, IL1B, DNAJB1, CCDC18, OASL, NFE2L3, B4GALT1, HDAC9, CCL20, IER2, CITED2, NFKBIA, ABL2, TNFAIP6, STK17B, ANXA1, DENND5A, FBXO11, ADAM17, TNF, RAB7A, UBE2R2, NR4A1, DNAJA4, CCL3

Column: 13059_2025_3495_MOESM1_ESM.docx-7-Unnamed_0
Genes (42): SHPK, ADAMTSL3, RIMKLA, TPSAB1, TAL1, SERPINB10, CLEC4C, PPARGC1A, F2RL3, KRT5, LILRA1, SEZ6, SCT, N4BP3, SBSPON, PACSIN1, WNT10A, EMID1, BSPRY, PTGES, CASTOR2, CERS4, FAM227A, LRRC36, GP5, PPFIA4, VASH2, MAP1A, CLMP, SMPD3, ASIP, KCNA5, PRKD1, MAG, ARHGEF16, C19orf84, OR10A4, LTK, DIPK1B, LILRA5, CPA3, KCNH3

Column: 13059_2025_3495_MOESM1_ESM.docx-8-Unnamed_0
Genes (99): PLAC1, PLP2, RPL30, MATN2, LSP1, RPL32, HAPLN1, RPS7, BMP5, RPS23, CADM3, RPL26, TCF21, RPS15, EGFL6, RPL14, RPS15A, COL3A1, HGF, DLK1, RPS29, OLFML3, AKR1B1, RPL35A, RPL34, RPL15, CYTL1, SEPTIN7, TMEM176A, RPS24, ANGPTL1, TPT1, HNRNPA1, SORBS2, RPS27, RPL7, RPL36A, TFPI2, BST2, ID3, S100A10, CFL2, PITX2, C7, HSD17B2, SERPINF1, BMP4, SERPINE2, CD9, NPM1, COL15A1, RPS3A, RARRES2, NUPR1, PTGDS, RPL38, RPL37A, UQCRB, RPS14, GPC3, ELN, SELENOP, RPS4Y1, RPS27A, RPL31, SPX, WNT2, RPS8, ENPP2, RPS13, GPX3, EIF4A2, TMEM176B, TAGLN2, RPS25, RPL27A, RPS3, RPLP2, FRZB, TSC22D1, PHACTR2, HMGB2, RPS28, GNG11, PMP22, CD36, CNN3, RPL21, RPL23A, EIF3E, FIBIN, FGF7, RPL24, PLA2G2A, SPARC, RPS20, PDPN, PCOLCE2, RPL9

Column: 13059_2025_3495_MOESM1_ESM.docx-9-Unnamed_0
Genes (97): ADAMTS1, WNT2, ENPP2, CD9, KRT18, CRISPLD2, VAMP2, VEGFA, TGFBI, TAGLN2, RARRES2, NPC2, OGN, TFPI2, AOC1, CD36, HGF, ATP2B4, SERINC1, CSH1, IL33R, RPS4Y1, FBLN5, HAPLN1, CD74, KRT8, VAMP8, CD248, CITED2, CYTL1, POLR1F, IGFBP2, GSTA1, NFE2L1, PLA2G2A, SPARC, CLU, SLC25A4, PDPN, TGFBR1, QSOX1, IGF2, JAM2, TMEM176B, PGRMC2, PPDPF, HSD17B2, FXYD1, WNT4, TAC3, TIMP3, COX16, NOTUM, FN1, PMP22, IGFBP1, PAPPA, PHACTR2, LBH, PITX2, TNFRSF21, SPX, EPYC, GPC3, TCF21, COL1A2, COL1A1, ALDH1A2, DLK1, C7, GNAS, FBN2, CRABP2, EGFL6, IGFBP4, COL6A1, LSP1, IGFBP3, SERPINE2, S100A10, TIMP2, VTN, HTRA1, CNN3, PARM1, TMEM176A, PPIC, FBLN1, PAPPA2, CRLF1, PRUNE2, COL3A1, LAMP1, PRG2, CYP26B1, MATN2, TMEM98

Column: 13059_2025_3495_MOESM1_ESM.docx-10-Unnamed_0
Genes (50): LYZ, LSP1, GBP2, CXCL10, CLEC4E, HLA-DRB1, TAGAP, HLA-DRB5, PLIN2, STAT1, HLA-DPB1, GBP1, SLAMF7, CXCL9, TREM2, CD52, FCN1, ANKRD22, APOBEC3A, SOD2, SELENOP, CD38, TNFSF13B, PLAUR, CD48, CD74, TYMP, HLA-DQA1, HLA-DRA, HLA-DQB1, SIGLEC10, RGS1, PILRA, HLA-DQA2, CAPG, HAMP, GCHFR, FBP1, SSPN, HLA-DOA, HLA-DMA, LAPTM5, APOC1, FGR, HLA-DPA1, FBXO6, HLA-A, ENO1, FCGR3A, CXCR4

Column: 13059_2025_3495_MOESM1_ESM.docx-13-Gene
Genes (6): RPS26, ZNF331, MT-ND1, RGCC, TNFRSF4, CD63
